Source: Rummagene, which extracts columns of genes from supplementary tables. Genes are given as human symbols even where the study used another organism, and not in the table's order.

Genes (599): HGH1, DBI, PARP12, IFI6, TXNDC9, P2RY1, CFAP410, CYP4V2, MYZAP, OTOF, CCRL2, IL18R1, ZNF112, CAPN5, ASB2, G0S2, RPS18, S100A8, RPL13, CD2AP, PIN4, HLA-DQA1, CPEB2, TNFAIP6, SAMD9, LANCL3, H2BC15, EBF1, IGF2BP3, RPH3A, FBLN5, CD69, PI16, MDK, KIAA1958, SLC26A8, CIBAR1, SAMD9L, GCSH, KCNN4, IFI27L2, SPICE1, AHSP, BTBD8, ISG15, H4C5, DNAJC15, CDKN2B, PGAP3, UQCRQ, XAF1, DUSP2, ANKRD34B, ACRV1, INSL6, COX7B, HTR2A, BRCA2, CCL2, SH3D19, H2BC21, CD1C, PTGFR, RSL24D1, RRH, RNASE1, MOGS, FAM8A1, STAT1, TCL1A, CXCL8, RPS6, CEACAM5, SLC9C1, TMA7, TRPC5, DYNLT1, RPS27, LTB, ANKRD45, CKS2, RACGAP1, ADORA2B, LY96, HRAS, BCL2A1, ATP5ME, SFRP4, H4C4, THAP2, STON1, ALDH1A2, COX17, ALDH3B2, SPNS3, HAUS1, ATP9A, RPL10A, H2BC5, C20orf204, UTS2, MROH9, DPM1, RPL37, PF4V1, LTBP3, CMPK2, TOMM7, B2M, FAM217A, CA12, ETV7, SEM1, CAV2, RPL36AL, TREML4, TXN, APOBEC3B, HNMT, TMEM123, MND1, TIGD3, NUF2, IFI44, CMC1, ATF3, BOLA3, PRR7, C2, RPS27A, DAB2, NOP10, RPL3, RGS1, VENTX, CLEC2B, EYS, H4C3, CHTF8, NAA38, OAS3, OR51B6, IFIT2, LGALS3BP, CLEC5A, OAS2, PCBP4, AKAP19, SEPTIN4, FRMD3, SERPING1, RTP4, COX7A2, HOXA2, DRC8, ACTR6, FRMD4B, RPLP0, IFIT5, ANKRD35, H2BC9, BDH2, BCL2L15, DENND2C, RASAL3, UBE2T, DNAAF4, GPR84, SPATC1L, CCR1, TNS1, ASPM, BUB1, OLFML3, LZTS2, RPL41, CYSLTR1, DDX60, VPS51, CCNE2, DNAH12, CLDN12, ANKS3, ZNF683, POLR3G, RPS7, WDR64, IRF7, NDUFS4, SCOC, PF4, TPSD1, BLOC1S4, HERC5, NDUFA1, PNMA6A, OASL, H4C14, RPS21, RPL9, CHL1, SNRPG, RNASE2, COX6C, RPL34, ANXA10, IFIT3, C1orf53, UBXN6, F8A3, H3C10, CHTF18, SMIM26, CETN3, TRAPPC2B, H4C8, SLC22A3, CD38, NDUFB1, GUCY2C, NCOA7, SGMS2, OR2W3, OR6K3, IFNG, CMC2, NPDC1, CDC34, MATK, TSC22D1, SF3B6, BMPR2, C1QB, ZNF684, NOS1AP, COL27A1, RPS29, ASAP2, NKX3-1, MASTL, TEKT1, EIF2AK2, CC2D2A, HSPE1, PFDN5, PHLDB3, TNFRSF18, C1QTNF7, PRSS33, RPL30, XRCC4, SSBP4, ACO1, TVP23B, EEF1E1, KITLG, RPA3, TMEM92, PARD6A, ATP2C2, CD52, RPL39, PCYT1B, RAB23, OMD, IL1RN, VIPR1, C2orf76, MYL9, PLD4, EIF3L, RAVER1, GPR162, CACNA1A, IL27, CYP3A4, H2BC17, RGL1, H2AC8, NEIL2, ERICH6B, TNFRSF4, NDC80, ASPSCR1, ABCA1, TPRKB, MT2A, IFI27, MIER3, EXOC3L1, RPL31, SPIN4, GP1BA, IFT25, RPL4, HERC3, CKB, LY6E, FBXO24, NCKAP1, TNFRSF17, PITHD1, CEACAM1, PDZK1, ABI3BP, OST4, SHISA4, KNG1, DDX60L, RPL22L1, TDRD7, MPL, SNRPE, MRPS28, ZNF441, TRIM34, RPL23, CNTNAP3C, XIRP2, FAU, CRIP2, TECTA, TPTE2, BATF2, LAIR2, FECH, SMTNL1, TRIM6, PNPT1, CLMB, SLIRP, TNFRSF25, MATCAP1, CHRM3, RBIS, ZFP36L2, ART4, CARD16, CISD1, TMUB1, CD79B, NFYB, CSDC2, SPATA1, APOBEC3A, DYNLT2, CLEC12B, PTGR1, CSTA, FAM209A, MT-ND3, FIRRM, GTF2H5, SEC61G, CLIC4, TCEAL9, COMMD6, RASL11A, IPO4, CLEC4D, ETAA1, RGS13, CLCF1, SYNPO2, EGF, S100A9, IFI35, FCGR2B, SPIB, H4C12, HESX1, B3GNT7, BAG1, SPATS2L, SNRPD2, PLSCR1, H2BC18, RPL35A, ANKRD20A1, CXCL10, OR2B6, TIMM8B, ZCCHC2, USP18, C1QC, OR2T8, DRC1, NDUFB2, PDCD1LG2, RGCC, SLC25A39, YBX3, IFITM3, KCNJ13, TTLL7, ID3, RPIA, SLFN14, STK11, ZC3HAV1L, LPAR6, KLRF1, STMN3, SIGLEC1, SYT2, TUBB2B, EEF1A1, RAB27B, CNR2, CLHC1, TMEM258, EPAS1, SLC25A37, MS4A4A, KLHDC8B, UBE2E1, RBX1, MZB1, TNFRSF13C, ABLIM3, TIMM10, NAALAD2, PTGDR2, SAMD4A, DEPP1, MIX23, H2AC13, GLRX, ELL2, ERLN, SUB1, RPL13A, NUPR1, INTU, TMEM40, SLC30A1, DYTN, NDUFS5, ZSCAN23, MRPL47, DHRS9, SDK2, HERC6, NDUFV2, SMIM30, ZBP1, TMEM126A, TCN2, POLQ, HP, MNS1, MRPL51, POMP, CCL8, RIGI, TXNDC17, IFITM1, GBP4, AGRN, KCTD14, EAF2, COXFA4, H2AC6, RPL26, MEIS1, S100A12, CMTM1, S100P, H2AC11, RSAD2, TOR1B, ETFRF1, TSLIG1, FCER2, ATP5F1E, RPL26L1, NOP53, CLEC12A, CARMIL2, KCNN3, RNF112, TPPP3, TUFT1, PGAP1, PFDN4, CNTN4, TTC21A, MT1F, MX1, TRIM5, DNAH2, MYO1H, IFIH1, RPS27L, C5, PLSCR4, LSM3, PCP2, DHX58, ANTXR1, UBC, COX7C, AK6, CLEC6A, ASPRV1, NDUFB3, ALDH16A1, RGS18, CMTM2, HNRNPA1L3, FCRLA, RUFY4, ZNF396, CD274, UBL5, HINT1, PLAC8, RPS24, RPS2, AKR7A3, TNNC2, IFI44L, NCR3, TBCA, RUBCN, RSKR, MMP23B, RFX2, DNAH3, CCNB3, SVIP, TMEM256, NDUFA5, POLR2K, COX6B1, MRPL33, CC2D2B, MGAM2, TNFSF10, MSR1, COG8, CHAC1, AIM2, EPSTI1, HAGH, UQCRB, LAMP3, RNASE3, COL6A2, H2BC11, ATP5MJ, GCNT7, PGP, BRICD5, PARP9, H4C9, TMEM126B, GBP1, POLRMT, LIMS2, COX6A1, CCNK, SEMA7A, SLC5A9, CPEB1, EVI2A, OPRL1, LTC4S, ANKRD22, IFIT1, FAM209B, KLF1, PEX6, PNPLA1, KISS1R, CHMP5, CLEC1B, CTAGE1, GLT8D2, ITGAV, FABP5, FMR1, MRPL1, LSM5, RPS4X, PARP11, UQCRH, NEK10, PDZK1IP1, OR52K1, CD177, TRIM73, ATP5MK, TFEC, TRIM22, NEXN, RNF181, FAM81B, GBP3
Column: EMMM-13-e14045-s002.xlsx-Supplementary_Table_2-Unnamed_3
Caption: differentially expressed genes (DEGs) under‐expressed and 952 over‐expressed in symptomatic patients (Fig 1A, Dataset **EV1**)  Dataset EV1  Click here for additional data file

Paper: PMC8185544
